Paper: PMC12686731
Source: Rummagene, which extracts columns of genes from supplementary tables. Genes are given as human symbols even where the study used another organism, and not in the table's order.

Column: mmc6.xlsx-Sheet1-Genes
Genes (151): A2M, AADACL2, ABCA10, ACACB, ACTA2, ACTG2, ADRA2C, ANGPTL5, ANGPTL7, APLP1, APOC1, APOD, APOE, ARL4C, ATP1A2, BGN, BMP5, BMPER, C7, CACNA1C, CADM3, CCL2, CCN5, CDH19, CEBPD, CEMIP, CFD, CHRDL2, CIDEC, CNP, CNTFR, COL1A1, COL5A1, CRLF1, CTHRC1, CXCL1, CXCL14, CXCL2, CXCL3, CXCL8, DACT2, DKK1, DLG2, DLK1, DMRT2, DOCK4, DPT, EEF1A1, ENTPD2, FAM180B, FGF10, FHL5, FOXD1, FOXD2, FOXL2, FZD2, GASK1A, GFRA1, GHR, GPM6B, GSN, HAS1, HMCN2, HMOX1, HOXA11, HOXD11, HSPA1A, IER3, IFI27, IGFBP5, IGFBP6, IL6, ISM1, ITM2C, KAZN, KCTD12, KIAA0040, KIF26B, KRT222, LAMA2, LHFPL6, LIF, LRP1B, LSAMP, MACF1, MDK, MEST, MFAP5, MGP, MMP11, MMP23B, MT2A, MT3, MYF5, MYH11, MYOC, NAV3, NBL1, NOTCH3, NPPC, NREP, PCOLCE2, PGR, PI16, PKD1L2, PLA2G2A, PLCXD3, PLIN1, PLN, PLP1, PLXNA4, PODNL1, POSTN, PPP1R14A, PPP1R15A, PRKG1, PTGDS, PTGS2, PTN, PXDNL, RAMP1, RGS5, ROBO2, RPL17, RPL39, RPS27, RYR2, S100B, SCARA5, SCD, SEMA3C, SLPI, SMOC1, SNED1, SOX8, SPARCL1, STMN1, STRA6, TAGLN, TCF21, TENM2, TF, THBS4, TINAGL1, TNFAIP6, TPM2, TUBB4A, WNT10B, WNT4, ZCCHC12, ZFPM2

Column: mmc12.xlsx-Sheet1-gene_a
Genes (39): ADM, APOA1, APOE, CADM1, CCL11, CCL19, CCL2, CCL21, CCL5, CD177, CD34, CDH5, CEACAM1, CEACAM5, CEACAM6, CLU, CSF3, CTSG, CXCL1, CXCL10, CXCL12, CXCL2, CXCL8, CXCL9, DLK1, EDN1, ESAM, FGF7, GCG, GJA1, NRG3, PDGFC, PLAU, PODXL, SEMA3A, SLIT2, TF, THBS1, THBS2

Column: mmc12.xlsx-Sheet1-gene_b
Genes (31): ABCA1, ACKR1, CADM1, CCR7, CD36, CD8A, CDH5, CEACAM1, CEACAM6, CEACAM8, CSF3R, DPP4, EDNRB, ERBB4, ESAM, FGFR2, FPR1, GJA1, GLP1R, NOTCH3, NRP1, PDGFRA, PECAM1, PLAUR, RAMP3, ROBO1, ROBO2, RORA, SELE, SELL, TFRC

Column: mmc13.xlsx-Sheet1-Genes_1
Genes (1253): AASS, ABCA3, ABHD3, ABHD4, ACTL6A, ACTR5, ACYP2, ADAM19, ADAM23, ADAMTS5, ADAMTS6, ADGRA3, ADIPOR1, ADSL, AEBP1, AHCYL2, AHNAK2, AK3, AKAP12, AKR1B1, ALKBH2, ALYREF, AMPD3, AMPH, ANGPT1, ANGPTL4, ANKRD1, ANKRD29, ANLN, ANO10, ANP32A, ANP32B, ANP32E, ANTXR1, ANXA4, AOX1, APCDD1L, APEX1, APEX2, APH1B, APLP1, APOBEC3B, APOC1, APOL2, APP, ARF4, ARHGAP11A, ARHGAP29, ARHGEF3, ARHGEF37, ARL15, ARL6IP6, ARMC9, ARMCX3, ARRDC4, AS3MT, ASAH1, ASF1B, ASNS, ASPM, ATAD2, ATG4A, ATOSA, ATOSB, ATP10D, ATP2B4, ATP5F1C, ATP6AP1, ATP6AP2, ATP6V0A4, ATP6V0C, ATP6V0D1, ATP6V0E1, ATP6V1A, ATP6V1G1, AURKA, AURKB, BAIAP2L1, BANF1, BARD1, BAZ1A, BAZ1B, BCL2L12, BCS1L, BGN, BIRC5, BLCAP, BLM, BORA, BPGM, BRCA1, BRI3, BRI3BP, BRIP1, BRIX1, BSDC1, BTC, BTG2, BUB1, BUB1B, BUB3, BUD13, C11orf96, C19orf18, C1QBP, C1orf174, C1orf198, C3, C5orf46, C8orf88, CALCOCO1, CALD1, CALML4, CAP2, CASP1, CAV2, CAVIN4, CBR3, CBS, CBX3, CBX5, CBX7, CCBE1, CCDC138, CCDC77, CCDC8, CCDC9B, CCN2, CCNA2, CCNB1, CCNB2, CCND1, CCND2, CCNE2, CCNF, CCNG1, CCNJ, CCT2, CCT5, CD163L1, CD36, CD81, CDC20, CDC25B, CDC25C, CDC42EP4, CDC45, CDC50A, CDC6, CDC7, CDCA2, CDCA3, CDCA4, CDCA5, CDCA7, CDCA7L, CDCA8, CDH10, CDH11, CDK1, CDK2, CDK4, CDK5RAP2, CDKN1A, CDKN2A, CDKN2B, CDKN2C, CDKN3, CDT1, CEBPZ, CENPA, CENPE, CENPF, CENPH, CENPI, CENPK, CENPM, CENPN, CENPQ, CENPU, CENPW, CEP128, CEP135, CEP15, CEP162, CEP20, CEP55, CEP57, CEP57L1, CEP70, CEP78, CEP83, CERCAM, CGAS, CHAF1A, CHAF1B, CHD1, CHEK1, CHPF2, CIP2A, CIT, CITED2, CKAP2, CKAP2L, CKS1B, CKS2, CLDN1, CLDN11, CLIP3, CLN8, CLSPN, CMC2, CMSS1, CMYA5, CNN1, CNNM2, CNOT6, CNRIP1, CNTRL, COBLL1, COL15A1, COL5A3, COL6A3, COL8A1, COLEC12, COQ10B, COQ2, COQ3, COX7A1, COXFA4L3, CPA4, CPAP, CPNE2, CPPED1, CPQ, CREBRF, CREG1, CRISPLD1, CRYAB, CRYBG1, CRYL1, CSE1L, CTCF, CTDSPL2, CTNNAL1, CTSA, CTSB, CTSC, CTSD, CTSF, CTSZ, CWF19L1, CXCL10, CXCL12, CYB561A3, CYB5D2, CYB5R1, CYFIP2, CYP2U1, CYSTM1, CYTL1, DAB2, DAGLB, DARS1, DARS2, DAZAP1, DBF4, DBI, DCBLD1, DCHS1, DCPS, DDA1, DDAH1, DDB2, DDIAS, DDIT4L, DDX11, DDX18, DDX39A, DEK, DEPDC1, DEPDC1B, DERA, DFFB, DGKA, DHFR, DHRS1, DHRS3, DHRS7, DHX15, DIO2, DIS3L, DKC1, DKK3, DLGAP5, DNA2, DNAAF11, DNAI3, DNAJB4, DNAJB9, DNASE1L1, DNER, DNMT1, DOCK11, DONSON, DPH5, DPP4, DPYSL3, DPYSL4, DRAM1, DSCC1, DSN1, DTL, DTYMK, DUSP10, DUSP3, DUSP6, DUT, DYNC2I2, DYNLRB2, DYNLT3, E2F2, E2F8, EBNA1BP2, EBP, ECHDC3, ECT2, EDEM2, EDIL3, EDN1, EEF1E1, EFEMP1, EFS, EGR1, EIF3CL, EIF4A3, EIF4EBP1, ELL2, ELOVL2, EMC7, EMILIN1, EMILIN2, EML4, EMP2, ENC1, ENO1, ENPP2, ENY2, EPAS1, EPB41L2, EPHA4, ERCC6L, ERH, ERI1, ESCO2, ESPL1, ETS1, ETV4, ETV7, EWSR1, EXO1, EXOSC8, EXOSC9, EZH2, F3, FABP5, FAIM, FAM111A, FAM111B, FAM219A, FAM43A, FANCA, FANCD2, FANCE, FANCG, FANCI, FANCM, FANK1, FAS, FAT1, FAXDC2, FBL, FBXL20, FBXO32, FBXO5, FBXO6, FEN1, FGF2, FH, FHL1, FIGNL1, FILIP1L, FKBP11, FKBP5, FLNC, FN1, FNDC3B, FNDC4, FOLR3, FOXM1, FRMD6, FRY, FST, FTH1, FUBP1, FUCA1, FUS, FUT4, FZD8, G2E3, GABARAP, GABARAPL1, GADD45A, GALNT5, GAR1, GART, GAS2L3, GAS6, GASK1B, GBA1, GDE1, GDF15, GEM, GEMIN6, GEN1, GFPT1, GFPT2, GGCT, GGH, GINM1, GINS1, GINS2, GINS3, GINS4, GLB1, GLMP, GLRX, GLS, GLUL, GM2A, GMNN, GMPS, GNG2, GNL3, GNPTG, GOLGB1, GPC1, GPER1, GPNMB, GPR137B, GPR155, GPSM2, GRINA, GRN, GSDMD, GTPBP6, GTSE1, GUCY1B1, GUSB, H1-0, H1-1, H1-10, H1-2, H1-5, H2AC14, H2AC6, H2AX, H2AZ1, H2AZ2, H2BC12, H2BC21, H2BC5, H3C11, H3C12, H4C3, H4C8, HACD4, HAGH, HAS2, HASPIN, HAT1, HAUS1, HAUS4, HAUS6, HAUS7, HAUS8, HDAC9, HEG1, HELLS, HEPH, HERC6, HEXB, HHAT, HJURP, HLA-B, HMGA1, HMGA2, HMGB1, HMGB2, HMGB3, HMGN2, HMMR, HNRNPA1, HNRNPA2B1, HNRNPA3, HNRNPAB, HNRNPC, HNRNPD, HNRNPDL, HNRNPF, HNRNPH1, HNRNPH3, HNRNPM, HNRNPR, HNRNPU, HOXA5, HPRT1, HS3ST3A1, HSPA2, HSPB8, HTRA1, HTRA3, HYLS1, ICAM1, ID4, IDS, IER2, IFI27, IFI6, IFIH1, IFIT1, IFIT2, IFIT3, IFITM3, IFT25, IGF2R, IGFBP3, IGFBP5, IGFBP7, IGIP, IL11, ILF2, ILF3, IMPA2, IMPDH2, INA, INPP5D, INSIG1, IPO13, IQCC, IRAG1, IRAK3, ISCU, ISG15, ITFG1, ITGA2, ITGAV, ITGB5, ITM2B, ITPRIPL2, JMY, JPT2, KCNJ2, KCNMB4, KCNN2, KCTD16, KCTD4, KDM1A, KHDRBS1, KHSRP, KIAA0930, KIAA1191, KIF11, KIF14, KIF15, KIF18A, KIF18B, KIF20A, KIF20B, KIF22, KIF23, KIF2C, KIF3C, KIF4A, KIFC1, KITLG, KLHL24, KNL1, KNSTRN, KNTC1, KPNA2, KRTAP1-5, L1CAM, LACC1, LAMB2, LAMC1, LBR, LDB2, LIMCH1, LINGO2, LIPA, LMBRD2, LMCD1, LMNB1, LMNB2, LMOD1, LONRF1, LOX, LOXL2, LPCAT2, LRP1, LRP10, LRP12, LRPAP1, LRRC8C, LRRN3, LSAMP, LSM2, LSM3, LSM5, LSM6, LUM, LXN, LY6K, LYAR, LYSET, MAD2L1, MAD2L2, MALL, MAMDC2, MAN1B1, MAN2B2, MANBA, MANSC1, MAP1LC3B, MAP3K7CL, MAPRE3, MARCKSL1, MASP1, MAST3, MASTL, MAT2A, MATN2, MBOAT1, MCFD2, MCM10, MCM2, MCM3, MCM4, MCM5, MCM6, MCM7, MCM8, MCMBP, MCOLN1, MCUB, MDK, MDM2, MED30, MELK, MEST, MEX3B, MFGE8, MFSD1, MFSD11, MGARP, MGMT, MIOS, MIS12, MIS18A, MIS18BP1, MIX23, MKI67, MLLT11, MLPH, MMP12, MMP3, MND1, MNS1, MPC2, MRAS, MRE11, MRPL1, MRPL11, MRPL23, MRPL3, MRPL48, MRPS15, MRPS9, MRTO4, MSH2, MSH6, MSL2, MT1E, MTERF3, MTFR2, MTHFD1, MTHFD2, MTIF2, MX1, MXD4, MXI1, MXRA7, MYBL2, MYLK, MYO19, MYOZ2, MZT1, NAALADL1, NABP1, NAP1L3, NAP1L5, NARS2, NASP, NBEAL1, NCAPD2, NCAPD3, NCAPG, NCAPG2, NCAPH, NCEH1, NCKAP5, NCSTN, NDC1, NDC80, NDRG1, NEIL3, NEK2, NEMP1, NETO2, NEURL1B, NEXN, NIBAN1, NIP7, NIPAL3, NMI, NOL11, NOP56, NOP58, NOPCHAP1, NPC2, NPDC1, NPM1, NRAS, NRBP2, NRM, NSMCE4A, NT5C, NT5DC2, NTAQ1, NTN4, NUAK1, NUCKS1, NUDCD1, NUDT1, NUDT15, NUDT21, NUF2, NUP107, NUP205, NUP35, NUP37, NUP54, NUP62, NUP85, NUSAP1, NXPE3, NXT1, NXT2, ODC1, OGFRL1, OIP5, OLFML2A, OLFML3, OPN3, OPTN, ORC1, ORC2, ORC6, ORMDL3, OSTM1, OTUD1, P2RX5, P3H2, P4HA2, PA2G4, PABPN1, PAFAH1B3, PAGR1, PAICS, PAM, PAMR1, PAPSS2, PAQR4, PARP1, PARPBP, PAXIP1, PBK, PCDH10, PCDHB16, PCDHB2, PCDHB8, PCK2, PCLAF, PCNA, PCNT, PCNX1, PCOLCE, PCYOX1, PDCD1LG2, PDK2, PEA15, PERP, PFAS, PFKP, PGAP3, PGBD1, PGM2L1, PGRMC2, PHB2, PHC1, PHF10, PHF19, PHGDH, PHTF2, PIGZ, PIK3IP1, PIK3R3, PIM1, PIMREG, PINK1, PIP4K2C, PKDCC, PKMYT1, PLA2G15, PLA2G4C, PLAAT4, PLAC9, PLAT, PLCB4, PLEKHA1, PLEKHO1, PLK1, PLK4, PLOD1, PLOD2, PLPP4, PLSCR4, PLXDC2, PLXNA3, PM20D2, PNRC1, POC1A, PODXL, POLA1, POLA2, POLD1, POLD2, POLD3, POLE, POLE2, POLQ, POLR2D, POMGNT1, POSTN, PPIH, PPP1CC, PPP1R14A, PPP1R3C, PRAF2, PRC1, PREPL, PRICKLE2, PRIM1, PRIM2, PRIMPOL, PRKAR2B, PRMT3, PRMT6, PRNP, PRPF38A, PRPF4, PRPS1, PRPS2, PRR11, PRR16, PRRG1, PRRX1, PRSS23, PRTFDC1, PRXL2A, PSG1, PSG2, PSG4, PSG5, PSG6, PSG7, PSG9, PSMC3IP, PSME1, PSMG3, PSRC1, PSTPIP2, PTBP1, PTER, PTGS1, PTMA, PTPRK, PTPRM, PTTG1, PTX3, PUM3, PXMP2, PYCARD, QNG1, QSER1, RAB11FIP5, RAB40B, RAB6B, RACGAP1, RAD21, RAD51, RAD51AP1, RAD51D, RAD54B, RAD54L, RAI14, RANBP1, RASL11B, RBBP7, RBBP8, RBIS, RBL1, RBM24, RBMX, RBP1, RBPMS2, RCN3, REEP5, RETSAT, REXO5, RFC2, RFC3, RFC4, RFLNB, RFWD3, RGS17, RHBDD2, RHOU, RIF1, RIGI, RIMS1, RIN1, RIN2, RIOK3, RMI1, RMI2, RNASEH2A, RND3, RNF103, RNF11, RNF138, RNF168, RPA3, RPL22L1, RPL39L, RPL4, RPL5, RPS16, RPS9, RRAS, RRM1, RRM2, RRM2B, RSRC1, RUMY4, RUNX1T1, RUVBL1, SAAL1, SACK1D, SAE1, SAFB, SAMD12, SAMD9, SAMD9L, SAMTOR, SAPCD2, SARAF, SAT1, SCARA3, SCD, SCD5, SCG2, SCUBE3, SDHAF3, SEH1L, SELENBP1, SELENOM, SELENOW, SEMA3C, SEMA6A, SEPHS1, SERINC1, SERINC2, SERINC3, SERPINB2, SERPINF1, SERPINI1, SESN1, SET, SF3B3, SFPQ, SFRP1, SGIP1, SGO1, SGO2, SGSH, SH3PXD2A, SHC4, SHCBP1, SHMT2, SIL1, SIPA1L1, SKA1, SKA2, SKA3, SKP2, SLC16A3, SLC17A5, SLC1A1, SLC1A3, SLC20A2, SLC25A20, SLC25A4, SLC25A40, SLC25A45, SLC25A5, SLC31A2, SLC35F2, SLC35F5, SLC38A5, SLC43A2, SLC43A3, SLC44A2, SLC46A3, SLC5A6, SLC7A5, SLC9A7, SLFN11, SLFN12, SLIT2, SMC2, SMC3, SMC4, SMCHD1, SMPD1, SMURF2, SNCAIP, SNPH, SNRNP40, SNRPA, SNRPB, SNRPB2, SNRPC, SNRPD1, SNRPE, SNRPF, SNX5, SOCS2, SORT1, SOX11, SOX4, SP110, SPAG5, SPARC, SPATA18, SPC25, SPHK1, SQOR, SRSF3, SRSF7, SSRP1, SSX2IP, STAT1, STC1, STC2, STIL, STK26, STMN1, STMN3, STOML2, STS, STX12, STYK1, SUCLG2, SUGCT, SULF1, SULF2, SUPT16H, SUV39H2, SV2A, SVIL, SYNCRIP, SYNGR1, SYNGR2, SYT1, TACC3, TAF13, TAF1A, TAF1B, TAF5, TANC1, TANGO2, TAP1, TAPBP, TBC1D19, TBC1D9, TCERG1, TCF19, TCF3, TCOF1, TCP1, TCTN3, TENT5B, TENT5C, TEX30, TFAM, TGFB2, TGM2, TGOLN2, THBS1, THG1L, THOC1, TIFA, TIGAR, TIMELESS, TIMP2, TIMP3, TIPIN, TK1, TLR3, TM2D1, TM7SF3, TMA16, TMBIM1, TMEM106B, TMEM119, TMEM127, TMEM131, TMEM178B, TMEM217, TMEM35A, TMEM45A, TMEM47, TMEM59, TMEM9B, TMPO, TMTC1, TNFRSF10B, TNFRSF10D, TNFRSF19, TNFRSF1B, TNFRSF21, TNFSF10, TOB1, TOMM40, TOP2A, TOPBP1, TP53INP1, TPM1, TPM2, TPRG1L, TPRKB, TPX2, TRA2B, TRAP1, TRIM22, TRIM28, TRIM59, TRIM6, TRIP13, TRMT5, TROAP, TRPV2, TSC22D1, TSEN15, TSPAN11, TSPAN13, TTF1, TTK, TUBA1B, TUBB, TUBB4B, TUBG2, TUBGCP3, TUSC1, TVP23B, TWIST1, TXNIP, TYMS, UBA2, UBE2C, UBE2H, UBE2S, UBE2T, UBR3, UBR7, UCHL1, UCHL5, UHRF1, ULBP2, UMPS, URB2, USP1, USP3, USP53, UTP11, UTP20, VAMP2, VKORC1, VPS41, VRK1, WDR26, WDR47, WDR5, WDR54, WDR75, WDR76, WFS1, WNT5A, XPO1, YEATS4, YPEL5, ZBTB20, ZBTB4, ZDHHC6, ZFAND1, ZFAND5, ZFHX4, ZFYVE1, ZMAT3, ZNF22, ZNF300, ZNF367, ZNF511, ZNF582, ZNF610, ZNF662, ZNF711, ZNFX1, ZW10, ZWILCH, ZWINT

Column: mmc13.xlsx-Sheet1-Genes_2
Genes (1170): ABHD3, ACTB, ACTG1, ACTN1, ACYP1, ADAMTS1, ADIRF, ADM, AGER, AGR2, AGR3, AGT, AHNAK, AKAP12, AKR1B10, AKR1C1, ALDH3A1, ALDOA, ALDOC, ANGPTL4, ANKRD28, ANKRD37, ANLN, ANP32B, ANP32E, ANXA1, ANXA2, ANXA3, ANXA5, APOBEC3B, APOE, APOL1, APOL2, APOL3, APOL6, AQP1, AQP3, AQP4, AQP5, ARC, AREG, ARHGAP11A, ARHGAP11B, ARID5B, ARL4C, ARL4D, ARL5B, ARL6IP1, ARL6IP6, ARLN, ARMC3, ARPC1B, ASCL1, ASF1B, ASPM, ASPN, ASS1, ATAD2, ATAD5, ATF3, ATOX1, ATP1B3, ATP5MJ, ATP5MK, ATP5PD, AURKA, AURKB, B2M, B3GNT5, BAG3, BAMBI, BARD1, BBC3, BBOX1, BCAM, BCAT1, BCL2L12, BGN, BHLHE40, BIRC3, BIRC5, BLNK, BNIP3, BNIP3L, BORA, BPGM, BRCA1, BRD2, BST2, BTG1, BTG2, BTG3, BUB1, BUB1B, C11orf96, C12orf75, C19orf33, C1R, C1S, C21orf58, C3, CA12, CA2, CA9, CALD1, CALM1, CALM2, CALM3, CALML3, CALML5, CAMK2N1, CAPN2, CAPN8, CAPS, CAPSL, CARHSP1, CASP14, CASQ1, CASTOR1, CAV1, CAV2, CAVIN1, CAVIN3, CCDC146, CCDC170, CCDC34, CCDC80, CCL2, CCL20, CCL27, CCL5, CCN1, CCN2, CCNA2, CCNB1, CCNB2, CCNE1, CCNE2, CCNG2, CCNL1, CCP110, CCT5, CD14, CD151, CD24, CD44, CD47, CD55, CD59, CD68, CD74, CD9, CD99, CDA, CDC20, CDC25B, CDC45, CDC6, CDCA2, CDCA3, CDCA4, CDCA5, CDCA7, CDCA8, CDH1, CDK1, CDKN1A, CDKN2A, CDKN2AIP, CDKN3, CDT1, CEACAM5, CEACAM6, CEBPB, CEBPD, CELF4, CELF5, CENPA, CENPE, CENPF, CENPH, CENPK, CENPM, CENPN, CENPU, CENPW, CEP55, CETN2, CFAP126, CFAP144, CFAP157, CFAP276, CFAP43, CFAP90, CFB, CFH, CFL1, CHAF1A, CHEK1, CHI3L1, CIMAP3, CIMIP1, CIP2A, CITED2, CKAP2, CKAP2L, CKAP5, CKLF, CKS1B, CKS2, CLDN10, CLDN18, CLDN3, CLDN4, CLDN7, CLIC1, CLIC5, CLK1, CLSPN, CLU, CMC2, CMPK2, CNIH4, COL17A1, COL18A1, COL1A1, COL1A2, COL3A1, COL5A2, COL6A1, COL6A3, COPS9, COTL1, COX14, COXFA4L2, COXFA4L3, CP, CPE, CPVL, CRABP2, CREB3L1, CRIP1, CRYAB, CSPP1, CSRNP1, CSRP1, CST2, CST4, CST6, CSTB, CTSB, CTSS, CTXN1, CX3CL1, CXCL1, CXCL10, CXCL11, CXCL14, CXCL2, CXCL3, CXCL5, CXCL8, CXCL9, CYP1B1, CYP3A5, CYP4B1, CYSTM1, DAAM1, DAPP1, DBF4, DCN, DCX, DDIT4, DDX39A, DDX60, DDX60L, DEFB1, DEK, DEPDC1, DEPDC1B, DEPP1, DHFR, DHRS3, DHRS9, DIAPH3, DKK1, DKK3, DLGAP5, DLX1, DLX2, DLX5, DLX6, DMBT1, DMKN, DNAAF1, DNAH12, DNAJA1, DNAJA4, DNAJB1, DNAJB4, DNAJC9, DNALI1, DNMT1, DOK5, DONSON, DSC1, DSC2, DSC3, DSG1, DSN1, DSP, DST, DTL, DTYMK, DUSP1, DUSP10, DUSP14, DUSP2, DUSP5, DUT, DYNC2I2, DYNLL1, DYNLT1, E2F1, ECM1, ECT2, EDN1, EEPD1, EFEMP1, EFHC1, EFNA1, EGLN3, EGR1, EGR2, EGR3, EHF, EIF2AK2, EIF4A2, EIF4EBP1, EIF5A, ELAPOR1, ELF3, EMP1, EMP2, EMP3, ENO1, ENO2, EPAS1, EPHA2, EPSTI1, EREG, ERO1A, ERRFI1, ETS2, ETV7, EZH2, EZR, F3, FABP5, FADS1, FADS3, FAM111A, FAM111B, FAM133B, FAM162A, FAM229B, FAM53C, FANCA, FANCD2, FANCI, FBLN1, FBXO32, FBXO5, FEN1, FGFBP1, FGFR3, FHL2, FKBP4, FKBP5, FLNA, FLNB, FMOD, FN1, FOS, FOSB, FOSL1, FOSL2, FOXJ1, FOXM1, FRMD4B, FSTL3, FTH1, FTL, FUS, FXYD3, FXYD5, G0S2, G6PD, GABRB1, GABRP, GADD45A, GADD45B, GADD45G, GAPDH, GBP1, GBP2, GBP3, GBP4, GBP5, GDF15, GEM, GFAP, GGCT, GGH, GINS2, GJA1, GJB2, GJB6, GLO1, GLUL, GMNN, GNG11, GOLGB1, GPC2, GPI, GPNMB, GPR15LG, GPSM2, GPX1, GPX2, GRAMD2B, GRHL3, GTSE1, H1-0, H1-3, H1-4, H2AC20, H2AX, H2AZ1, H2AZ2, H2BC11, H4C3, HAPLN3, HAUS1, HBEGF, HELLS, HELZ2, HERC5, HERC6, HES1, HEXIM1, HEY1, HILPDA, HINT1, HIRIP3, HJURP, HK2, HLA-A, HLA-B, HLA-C, HLA-DMA, HLA-DMB, HLA-DPA1, HLA-DPB1, HLA-DQA1, HLA-DQA2, HLA-DQB1, HLA-DRA, HLA-DRB1, HLA-DRB5, HLA-E, HLA-F, HMG20B, HMGA1, HMGB1, HMGB2, HMGB3, HMGN2, HMMR, HNRNPA1, HNRNPA2B1, HNRNPU, HOPX, HPRT1, HSP90AA1, HSPA1A, HSPA1B, HSPA5, HSPA6, HSPA8, HSPB1, HSPB8, HSPD1, HSPH1, HTRA1, ICAM1, ID1, ID2, ID3, ID4, IDO1, IER2, IER3, IER5, IFI16, IFI27, IFI35, IFI44, IFI44L, IFI6, IFIH1, IFIT1, IFIT2, IFIT3, IFITM1, IFITM2, IFITM3, IFRD1, IGFBP2, IGFBP3, IGFBP5, IGFBP6, IGFBP7, IGFL1, IL1R2, IL32, ILF2, INHBA, IQCN, IQGAP3, IRF1, IRF7, IRX2, ISG15, ISG20, ITGA6, ITGB1, ITGB3BP, ITGB4, ITGB6, ITGB8, ITM2B, ITPKC, IVL, JAG1, JMJD1C, JPT1, JUN, JUNB, JUND, KDM6B, KIF11, KIF14, KIF15, KIF18A, KIF20A, KIF20B, KIF22, KIF23, KIF2C, KIF4A, KIF5C, KIFC1, KLC3, KLF10, KLF2, KLF4, KLF5, KLF6, KLHDC7B, KLHDC8A, KLHL35, KLK10, KLK11, KLK6, KNL1, KNSTRN, KPNA2, KRT1, KRT10, KRT14, KRT15, KRT16, KRT17, KRT18, KRT19, KRT2, KRT23, KRT5, KRT6A, KRT6B, KRT6C, KRT7, KRT8, KRTDAP, KYNU, LAMA3, LAMB3, LAMC2, LAMP3, LAMP5, LAP3, LBH, LCAT, LCN2, LDHA, LDLR, LGALS1, LGALS3, LGALS3BP, LGALS4, LGALS7B, LGALS9, LIF, LIG1, LIMA1, LMNA, LMNB1, LMNB2, LMO7, LPL, LRRC23, LRRIQ1, LSM4, LSM5, LTF, LY6D, LY6E, LYPD3, LYZ, MAD2L1, MAFB, MAFF, MAL2, MALL, MAP3K1, MAP3K8, MAPRE1, MCL1, MCM10, MCM2, MCM3, MCM4, MCM5, MCM6, MCM7, MDK, MEIS2, MELK, METTL15, MGP, MGST1, MIA, MIDN, MIF, MIS18A, MIS18BP1, MKI67, MKNK2, MLC1, MMP1, MMP2, MMP3, MMP7, MMS22L, MND1, MNS1, MORN2, MRNIP, MS4A8, MSH2, MSH6, MSRB1, MT1E, MT1F, MT1G, MT1H, MT1M, MT1X, MT2A, MTHFD1, MUC1, MUC16, MUC5AC, MUC5B, MX1, MX2, MXD1, MXD3, MYADM, MYBL2, MYC, MYH9, MYL12A, MYL12B, MYL6, MYL9, MYLIP, MYO1B, MZT1, NAMPT, NAP1L1, NAPSA, NASP, NAV2, NCAPD2, NCAPD3, NCAPG, NCAPG2, NCOA7, NDC80, NDRG1, NDRG2, NDUFA1, NDUFA12, NDUFA3, NDUFB3, NDUFS6, NECTIN4, NEDD9, NEK2, NFKBIA, NFKBID, NFKBIZ, NME1, NMU, NNMT, NOP58, NPAS4, NPC2, NQO1, NR4A1, NR4A2, NRARP, NREP, NRM, NRN1, NRP2, NSG1, NSUN6, NT5C3A, NTRK2, NUB1, NUCB2, NUCKS1, NUDT1, NUF2, NUSAP1, OAS1, OAS2, OAS3, OASL, OCIAD2, ODC1, OIP5, OLFM2, OLFM4, OLIG1, OLIG2, ONECUT2, ORC6, OVOL1, P2RY2, P4HA1, PAK3, PAQR4, PARP14, PARP9, PARPBP, PBK, PCLAF, PCNA, PDK1, PDK4, PDLIM1, PDLIM3, PDLIM4, PDLIM7, PDPN, PDZK1IP1, PET100, PFKFB3, PFKP, PFN1, PFN2, PGAM1, PGC, PGF, PGK1, PGM2L1, PHF19, PHGR1, PHLDA1, PHLDA2, PIERCE1, PIF1, PIGR, PIM1, PIM3, PIMREG, PKM, PKMYT1, PKP1, PLA2G2A, PLA2G4E, PLAAT3, PLAAT4, PLAC8, PLAT, PLAU, PLAUR, PLEK2, PLIN2, PLK1, PLK2, PLK3, PLOD2, PLP2, PLSCR1, PLTP, PMAIP1, PMEPA1, PMP2, PMP22, PNRC1, POC1A, PODXL, POFUT4, POLD3, POLG2, POLR2I, POLR2L, PPIL6, PPP1R10, PPP1R15A, PPP1R1B, PRC1, PRIM1, PRKCA, PRKDC, PRLHR, PRPF40A, PRR11, PRSS23, PRSS3, PSCA, PSENEN, PSIP1, PSMB10, PSMB8, PSMB9, PSMC3IP, PSME1, PSME2, PSRC1, PTGES, PTGS2, PTHLH, PTMA, PTMS, PTN, PTRHD1, PTTG1, RAB11FIP1, RAB25, RAB3A, RAB3IP, RACGAP1, RAD21, RAD51, RAD51AP1, RAD51C, RALGDS, RAN, RANBP1, RARRES2, RASD1, RBFOX2, RBL1, RBP1, RBX1, RDH10, RECQL4, REG1A, REG4, REL, RFC2, RFC3, RFC4, RFC5, RGCC, RGS2, RHOB, RHOC, RHOD, RHOV, RIGI, RMI2, RNASE1, RNASEH2A, RNASEH2B, RND1, RND3, RNF213, RNF26, ROMO1, ROPN1L, RPA2, RPA3, RRAD, RRM1, RRM2, RSAD2, RSPH1, RSRP1, RTP4, S100A10, S100A11, S100A13, S100A14, S100A16, S100A2, S100A4, S100A6, S100A7, S100A8, S100A9, S100P, SAA1, SAA2, SACK1D, SAMD9, SAMD9L, SAMHD1, SAPCD2, SBSN, SCAND1, SCD, SCEL, SCGB1D2, SDC2, SELENOW, SEMA4A, SERINC2, SERPINA1, SERPINB1, SERPINB13, SERPINB3, SERPINB4, SERPINE1, SERPINE2, SERPING1, SERPINH1, SERTAD1, SEZ6L, SFN, SFRP1, SFTPD, SGO1, SGO2, SH3BGRL3, SHCBP1, SHFL, SIK1, SIVA1, SKA2, SKA3, SLBP, SLC16A1, SLC16A3, SLC20A1, SLC25A5, SLC25A6, SLC2A1, SLC2A3, SLC38A2, SLC38A5, SLC43A3, SLC6A8, SLFN5, SLIRP, SLITRK6, SLPI, SMC1A, SMC2, SMC4, SMS, SNCG, SNRNP25, SNRPB, SNRPD1, SOCS1, SOCS3, SOD2, SOX11, SOX4, SOX8, SOX9, SP100, SP110, SPAG4, SPAG5, SPARC, SPARCL1, SPATA18, SPC24, SPC25, SPDL1, SPINK1, SPINK5, SPINK6, SPINT2, SPMIP6, SPOCK1, SPP1, SPRR1B, SPRR2A, SPRR2D, SQLE, SQOR, SQSTM1, STAT1, STEAP4, STMN1, STMN2, STMN4, STOM, SULT1E1, SULT2B1, SUN2, SYT1, SYT8, TACC3, TACSTD2, TAF1D, TAGLN, TAGLN2, TAGLN3, TAP1, TAPBP, TBC1D10A, TCF19, TCF7, TCIM, TCN1, TENT5A, TEX30, TFDP1, TFF1, TFF2, TFF3, TFRC, TGFBI, TGIF1, TGM2, THBD, THBS1, THBS2, TIMM8B, TIMP1, TIMP3, TIPARP, TIPE1, TK1, TLE4, TM4SF1, TM4SF4, TMEM106C, TMEM176A, TMEM176B, TMEM45A, TMEM91, TMEM97, TMPO, TMPRSS4, TMSB10, TMSB15A, TMSB4X, TNC, TNFAIP2, TNFAIP3, TNFRSF12A, TNFRSF21, TNFRSF6B, TNFSF10, TNFSF13B, TNNC1, TOP2A, TP53AIP1, TPM1, TPM2, TPM4, TPPP3, TPST1, TPT1, TPX2, TRAM1, TRIB1, TRIM22, TRIM29, TRIP13, TROAP, TSC22D1, TSC22D3, TSHZ2, TSPAN8, TTK, TUBA1B, TUBA1C, TUBB, TUBB2A, TUBB4B, TUBB6, TUBG1, TXN, TXNDC17, TXNIP, TYMP, TYMS, UACA, UBA52, UBC, UBD, UBE2C, UBE2L6, UBE2S, UBE2T, UBXN10, UGDH, UHRF1, UNG, UQCR10, UQCRH, USP1, USP18, UXT, VAMP5, VCAM1, VCAN, VEGFA, VIM, VPS37B, VRK1, VTCN1, WARS1, WDR1, WDR76, WEE1, WFDC2, WSCD1, XAF1, YBX1, YBX3, YME1L1, YOD1, ZBED2, ZBTB43, ZC3H12A, ZC3HAV1, ZFAND2A, ZFAND5, ZFP36, ZFP36L1, ZFP36L2, ZNF165, ZNF430, ZNF750, ZNFX1, ZWILCH, ZWINT
